Source: Rummagene, which extracts columns of genes from supplementary tables. Genes are given as human symbols even where the study used another organism, and not in the table's order.

Genes (5): APP NGEF CLU HEXB MPST
Column: fsysb-03-1085577.nxml-TABLE_2-Mouse_genes

Genes (8): GHDC PDHX GPC4 ANK2 ACTN4 COL23A1 PDIA4 ALDH1A3
Column: fsysb-03-1085577.nxml-TABLE_3-Human_genes

Genes (19): NTN1 COL23A1 GSTM1 MDK PRPH TPM2 APP COL2A1 KRT86 BGN COL1A1 HP COL1A2 NPTX2 APCS TAGLN COL14A1 SLC38A2 SMOC1
Column: fsysb-03-1085577.nxml-TABLE_5-Human

Paper: PMC10467016
